Paper: PMC4650312
Source: Rummagene, which extracts columns of genes from supplementary tables. Genes are given as human symbols even where the study used another organism, and not in the table's order.

Column: 12935_2015_Article_235.nxml--Target_gene
Caption: of the text systematically to filter research articles related to functional studies of miRNAs [**1**]  Candidate target genes for miR-96 according to the data of miRTarBaseFOXO1HTR1BMitfCDKN1APRMT5FOXO3KRAS
Genes (6): FOXO1 CDKN1A PRMT5 KRAS FOXO3 HTR1B
